Paper: PMC6171405
Source: Rummagene, which extracts columns of genes from supplementary tables. Genes are given as human symbols even where the study used another organism, and not in the table's order.

Column: APJCP-19-2071.nxml--Gene_name
Caption: (critical p<0.05) also showed evidence of significant publication bias (P=0.0113) for rs1048943 of CYP1A1gene (**Table 3**)  Egger’s Regression Test for Funnel Plot AsymmetryGSTT1GSTM1MTHFRXRCC1TP53CYP1A1
Genes (6): CYP1A1 GSTM1 GSTT1 MTHFR TP53 XRCC1
